Paper: PMC7529886
Source: Rummagene, which extracts columns of genes from supplementary tables. Genes are given as human symbols even where the study used another organism, and not in the table's order.

Column: 41598_2020_73242_MOESM2_ESM.docx-0-Antibody; 41598_2020_Article_73242.nxml--Target
Caption: in water for 20 min. Antigen retrieval was performed as described in Supplementary Table **1**  Supplementary Table 1
Genes (5): CEACAM5, EGFR, FAP, FOLH1, ITGA5
